Source: Rummagene, which extracts columns of genes from supplementary tables. Genes are given as human symbols even where the study used another organism, and not in the table's order.

Genes (15): IQSEC1, TMEM160, TMEM131, TLN1, GIMAP4, TP53, TMEM183A, D2HGDH, ATRAID, JAK3, CROCC, ATR, HEATR1, TMEM123, TET2
Column: fimmu-16-1589467.nxml-Table_2-Gene

Paper: PMC12411188
